Source: Rummagene, which extracts columns of genes from supplementary tables. Genes are given as human symbols even where the study used another organism, and not in the table's order.

Genes (63): AP2A1, APLP2, ARF4, ASAP1, ATF1, BCAR1, CBL, CBLB, CBLC, CEBPB, CRKL, EEF1A1, EGF, ELF3, EPN1, EPS15, EPS8, ERBB2, ERBB3, ERBB4, FOXN1, GIT1, GRB14, HIP1, HTT, INPPL1, ITCH, JAK1, JAK2, JUND, KRT7, KRT8, KSR1, LIMK1, NCK2, PIK3R2, PKN2, PLCG1, PLCG2, PLD1, PLD2, PLEC, PLS1, PTK2B, RALA, RBBP7, REPS1, REPS2, RGS16, ROCK1, SIN3A, SNRPD2, SOCS3, SOS1, SOS2, STAT2, TGIF1, TNIP1, VAV2, VAV3, WASL, WNK1, ZPR1
Column: 41467_2019_14224_MOESM18_ESM.xlsx-Annotation-Short_Name
Caption: a >2-fold difference in IFS in EGFRNetmtKRAS-Hi vs. EGFRNetmtKRAS-Lo (Fig. 5b and Supplementary Data **14**)  Supplementary Data 14

Genes (101): AP2A1, APLP2, APPL1, ARF4, ARHGEF7, ASAP1, ATF1, BCAR1, CBL, CBLB, CBLC, CEACAM1, CEBPB, CRKL, CTNND1, DNM1, EEF1A1, EGF, ELF3, EPN1, EPS15, EPS15L1, EPS8, ERBB2, ERBB3, ERBB4, ERRFI1, FOXN1, GIT1, GJA1, GRB14, HIP1, HRAS, HTT, INPPL1, ITCH, JAK1, JAK2, JUND, KRAS, KRT17, KRT18, KRT7, KRT8, KSR1, LIMK1, MAP2K4, MAP2K6, MAP2K7, MAP3K1, MAP3K11, MAP3K2, MAP3K3, MAP3K4, NCK2, NDUFA13, NRAS, PIK3C2B, PIK3CA, PIK3CB, PIK3CD, PIK3CG, PIK3R1, PIK3R2, PIK3R3, PITPNA, PKN2, PLCG1, PLCG2, PLD1, PLD2, PLEC, PLSCR1, PTK2B, PTPN11, RALA, RALGDS, RBBP7, REPS1, REPS2, RGS16, ROCK1, RPS6KA5, SH3GL2, SIN3A, SNRPD2, SOCS3, SOS1, SOS2, SPRY2, STAT2, STXBP1, TGIF1, TNIP1, USP6NL, VAV2, VAV3, WASL, WNK1, YWHAB, ZPR1
Column: 41467_2019_14224_MOESM18_ESM.xlsx-Annotation-ENSEMBL
Caption: a >2-fold difference in IFS in EGFRNetmtKRAS-Hi vs. EGFRNetmtKRAS-Lo (Fig. 5b and Supplementary Data **14**)  Supplementary Data 14

Genes (776): AASDH, ABCA10, ABCA13, ABCA8, ABCB5, ABCC11, ABCC6, ABCD1, ABR, ACACB, ACBD3, ACBD4, ACKR2, ACLY, ACP2, ACSL5, ACTG2, ACTN4, ADAM2, ADAM28, ADAMTS13, ADAMTS18, ADAMTS20, ADARB2, ADCY10, ADGRF3, ADSS1, AGAP6, AGXT, AHI1, AHNAK, AHNAK2, AIMP1, AKAP9, AMN1, ANKFN1, ANKLE2, ANKRD18A, ANKRD24, ANKRD27, ANKRD30B, ANKRD33B, ANKRD36, ANKS1B, ANO3, ANO8, ANXA11, AOC3, AOPEP, AP5B1, APC2, APOBR, AQP7, ARAP2, ARFGEF2, ARHGAP23, ARHGAP24, ARHGAP27, ARHGAP9, ARHGEF19, ARID4A, ARSF, ART1, ASB18, ASB4, ASB7, ASB9, ATF6, ATG2B, ATP13A4, ATP2A2, ATP2A3, ATR, BAZ1B, BBC3, BBS12, BCL9L, BDP1, BIRC6, BLTP1, BOD1L1, BPTF, BRCA2, BRD4, BRDT, BRWD3, BTBD16, C19orf44, C6orf163, CACNA1D, CACNA1E, CACNG6, CACUL1, CAD, CADPS, CAGE1, CAMSAP1, CAMTA1, CAPN13, CASP8, CASS4, CBARP, CBX6, CCAR1, CCDC183, CCDC85C, CCNE2, CD177, CD2BP2, CD47, CD86, CDC14A, CDH17, CDH26, CDH4, CDH6, CDHR4, CDHR5, CDS1, CENPC, CEP135, CEP170, CEP295, CEP44, CES1, CES4A, CFH, CGB7, CHAD, CHD4, CHD7, CHKA, CHPF2, CHRM1, CHRNA4, CHST13, CLCN3, CLCN6, CLIC6, CLIP2, CLK4, CLPTM1L, CNKSR3, CNTLN, CNTN6, CNTNAP1, COL20A1, COL5A3, COL6A1, COLEC12, COQ8B, COX19, CPAP, CPED1, CPNE6, CPNE8, CPT1C, CR2, CROCC, CSMD2, CSNK1A1, CSTF1, CTBP2, CTDSP1, CTIF, CTNNA3, CUL7, CXXC1, CYBA, DAG1, DAPK1, DAPK2, DCHS2, DCLK3, DCLRE1B, DCX, DDO, DDR1, DDX56, DEPDC1B, DGKI, DGKZ, DHX32, DIMT1, DLX5, DMRT1, DMXL2, DNAH11, DNAH2, DNAH6, DNAI7, DNAJC2, DNALI1, DOP1B, DSC3, DSCAML1, DSEL, DST, DUSP2, DYNC2H1, E2F5, E2F7, ECPAS, EDARADD, EIF4G3, ELAPOR1, ELOA, EMILIN1, EML6, EMSY, ENDOD1, ENGASE, EP300, EPB41L4A, EPHA3, EPHA5, EPHB6, EPN1, ERBB3, ERC1, ERICH3, ERICH6B, ERVFRD-1, ESD, ETS2, EVPLL, EXPH5, F7, FAM178B, FAM186A, FARSB, FAT1, FAT4, FBRSL1, FBXL13, FBXO11, FCGBP, FDPS, FGFBP1, FGFR2, FHOD3, FLG, FMN1, FMNL1, FMO1, FMO4, FN1, FNIP2, FNTA, FOXD4, FOXI1, FPR1, FRAS1, FRG1, FRG2B, FSIP2, FUBP3, FZD1, GAB4, GABBR1, GALNT2, GANC, GAS2, GBGT1, GCN1, GDNF, GDPD2, GEMIN5, GGA1, GGT1, GIN1, GIPC1, GNAI1, GOLGA6L1, GOSR1, GOT1L1, GPC2, GPR150, GPSM1, GRID1, GRIK3, GRIK4, GRIN2A, GRIN2D, GRK6, GRM8, GTF3C1, GTF3C4, GZMH, H2BC17, H2BC18, HBB, HCLS1, HERC2, HIC1, HIPK1, HLA-B, HLA-C, HLA-DQA2, HLA-DQB1, HLA-DRB1, HMGXB4, HR, HSF4, HSP90AB1, HSPA2, HSPG2, HTR1F, IARS2, IFIT1B, IFNA4, IGFN1, IGSF9B, IKBKB, IMPA1, INO80B, INPP5B, INPP5K, INPPL1, INSR, INTS12, INTS2, INTS5, INTS7, IPO4, IQSEC3, IRS1, IRX6, ITGA6, ITGAD, ITGBL1, ITPR2, JADE1, JAKMIP1, JSRP1, KANSL1L, KATNA1, KCNA5, KCNAB1, KCNB1, KCNC3, KCNJ12, KCNK13, KCNQ2, KEL, KHSRP, KIAA0586, KIF12, KIF14, KIF26B, KIF2A, KIR3DL1, KLHDC7A, KLK8, KLRC3, KMT2B, KMT2C, KMT2D, KRABD4, KRAS, KRT20, KRT6A, KRT8, KRTAP1-3, KRTAP1-5, KRTAP10-4, KRTAP10-6, KRTAP4-11, KRTAP4-7, KRTAP9-9, KYAT3, L1CAM, LAMA1, LAMA2, LAMB1, LCA5, LCORL, LDB1, LGR4, LHFPL1, LIN28B, LIN54, LMBRD2, LPIN3, LPO, LPP, LRATD1, LRCH2, LRFN5, LRIG1, LRRC15, LRRC27, LRRC37A3, LRRC37B, LRRC47, LRRC4C, LRRC56, LY6D, LY6G6F, LYST, M6PR, MAFG, MAGEC1, MAN1C1, MAP10, MAP1S, MAP2K3, MAP3K19, MAP3K2, MAPK11, MAPK4, MAPK6, MAS1, MAST3, MC1R, MDC1, MDFIC, MED13, MEF2A, MEI4, MEP1A, MFRP, MFSD2B, MGAT5, MIGA2, MIS18BP1, MISO1, MKRN3, MKS1, MLXIPL, MMP17, MMS19, MON2, MPHOSPH9, MPPED2, MRPL10, MRPL43, MRPS10, MSANTD1, MSH6, MTHFD2L, MTMR4, MTR, MTTP, MUC12, MUC15, MUC16, MUC17, MUC4, MUC6, MYO18A, MYO1A, MYOZ1, NAB2, NACAD, NANS, NAT16, NBEAL1, NBEAL2, NBPF3, NCAPH2, NCBP1, NCOR1, NDUFAF3, NEB, NECTIN3, NEFH, NFAT5, NFIB, NFKBIZ, NIPBL, NKIRAS2, NKRF, NKX1-2, NKX2-2, NLGN1, NLRP4, NLRP5, NMNAT1, NOC3L, NOL11, NOTCH3, NOX1, NOX5, NPAT, NPIPA5, NPLOC4, NRF1, NRP1, NRXN3, NSUN2, NUCB2, NUP205, NUP214, NUTM2D, OBSCN, ODAD1, OR10G9, OR13F1, OR2B2, OR2L8, OR2T2, OR2T33, OR51E1, OR7C2, OR8B2, OR9G1, OSBPL7, OTUD5, OXA1L, PANX1, PAPOLG, PARP4, PARP6, PAX5, PCDH8, PCDHB1, PCDHB4, PCDHB7, PCNX1, PCNX2, PDCD1LG2, PDF, PDIA3, PDXDC1, PHLDB3, PHYKPL, PIEZO2, PIGO, PIGQ, PIK3R5, PITRM1, PKD1, PLCL2, PLEC, PLEKHA7, PLEKHG4B, PLIN4, PLP1, PLXNA1, PLXNA4, POLE, POLN, POLR2A, POLR3B, POMT1, POTEJ, PPM1H, PPP1R10, PPP1R14A, PPP1R3F, PPRC1, PRAMEF1, PRAMEF2, PRRC2C, PRSS1, PRSS3, PRSS36, PSG8, PSMA5, PSME3, PTBP1, PTGFR, PTH2R, PTPA, PTPN21, PTPRN2, PTPRS, PTTG1, R3HDM4, RAB11FIP4, RAB33B, RAB42, RAG2, RARS1, RASA2, RASAL3, RB1, RBSN, RCBTB2, RFPL3, RFPL4A, RFXAP, RGS22, RHAG, RIMKLA, RIMS2, RMC1, RNF139, RNF168, RNPC3, RP1L1, RPA2, RPH3AL, RPL13, RPS6KA1, RRP9, RSF1, RYR1, SACK1H, SAP30L, SATL1, SCAI, SCP2, SCRIB, SDK1, SDK2, SELE, SELENOO, SEMA6C, SENP6, SERPINA1, SERPINI1, SH2D4A, SH3BP1, SH3YL1, SHC1, SHISA9, SHROOM1, SIM2, SIN3B, SIRPA, SIRPB1, SKIDA1, SLC12A9, SLC16A4, SLC16A6, SLC25A45, SLC25A5, SLC25A52, SLC27A5, SLC38A1, SLC39A4, SLC5A10, SLC6A3, SLC71A1, SLC75A1, SLC8A2, SLFN13, SLITRK4, SLITRK5, SMARCAL1, SMARCE1, SNTB2, SNTG2, SOCS7, SPAST, SPATA2L, SPATA31A6, SPRR2E, SPTB, SPTBN5, SSH1, ST18, STAG2, STAT5B, STEAP3, STK38, SUCO, SUPT5H, SUSD2, SYMPK, SYNCRIP, SYNPO, SYT15, SYTL3, TANC1, TARBP2, TAS1R3, TAS2R19, TAS2R30, TAS2R31, TAS2R46, TBC1D28, TBC1D8, TBCD, TCEA1, TCHH, TCOF1, TCP11L2, TDRD9, TDRP, TECTB, TESMIN, TEX15, TFR2, TGFB1I1, TGM4, TICRR, TIMM17B, TJP2, TLE2, TMBIM1, TMEM145, TMEM179, TMEM200C, TMEM245, TMEM94, TNFAIP1, TNRC6A, TOMM40, TOX3, TPGS1, TPM4, TPSAB1, TPSB2, TPSD1, TRH, TRIM26, TRIM58, TRIML2, TRIOBP, TRMT10B, TRMT1L, TRPC1, TRPM1, TRPS1, TSHZ1, TTBK1, TTC28, TTLL6, TTYH2, TUBGCP6, TULP2, UBE3A, USP24, USP3, USP32, UST, VANGL2, VARS1, VPS8, VSIG8, VWA5B2, VWA7, VWDE, WDFY3, WDR1, WDR55, WDR91, XRN1, XRN2, YPEL3, YPEL4, ZBTB21, ZC3H8, ZDHHC12, ZFC3H1, ZFHX4, ZFP1, ZGPAT, ZIM2, ZIM3, ZMYM5, ZNF100, ZNF141, ZNF157, ZNF318, ZNF326, ZNF34, ZNF341, ZNF414, ZNF488, ZNF534, ZNF554, ZNF577, ZNF628, ZNF646, ZNF726, ZNF777, ZNF786, ZNF804A, ZNF827, ZSCAN10, ZSCAN9, ZUP1
Column: 41467_2019_14224_MOESM10_ESM.xlsx-SNVs_Impact_high-med-gene
Caption: insertions/deletions (InDels), synonymous and nonsynonymous single-nucleotide-variants (SNVs) between the two cell lines (Supplementary Data **6**)  Supplementary Data 6

Genes (775): ABCA10, ABCA13, ABCA8, ABCB5, ABCC11, ABCC6, ABCD1, ABR, ACACB, ACBD3, ACBD4, ACKR2, ACLY, ACP2, ACSL5, ACTG2, ACTN4, ADAM2, ADAM28, ADAMTS13, ADAMTS18, ADAMTS20, ADARB2, ADCY10, ADGRF3, ADSS1, AGAP6, AGXT, AHI1, AHNAK, AHNAK2, AIMP1, AKAP9, AMN1, ANKFN1, ANKLE2, ANKRD18A, ANKRD24, ANKRD27, ANKRD30B, ANKRD33B, ANKRD36, ANKS1B, ANO3, ANO8, ANXA11, AOC3, AOPEP, AP5B1, APC2, APOBR, AQP7, ARAP2, ARFGEF2, ARHGAP23, ARHGAP24, ARHGAP27, ARHGAP9, ARHGEF19, ARID4A, ARSF, ART1, ASB18, ASB4, ASB7, ASB9, ATF6, ATG2B, ATP13A4, ATP2A2, ATP2A3, ATR, BAZ1B, BBC3, BBS12, BCL9L, BDP1, BIRC6, BLTP1, BOD1L1, BPTF, BRCA2, BRD4, BRDT, BRWD3, BTBD16, C19orf44, C6orf163, CACNA1D, CACNA1E, CACNG6, CACUL1, CAD, CADPS, CAGE1, CAMSAP1, CAMTA1, CAPN13, CASP8, CASS4, CBARP, CBX6, CCAR1, CCDC183, CCDC85C, CCNE2, CD177, CD2BP2, CD47, CD86, CDC14A, CDH17, CDH26, CDH4, CDH6, CDHR4, CDHR5, CDS1, CENPC, CEP135, CEP170, CEP295, CEP44, CES1, CES4A, CFH, CGB7, CHAD, CHD4, CHD7, CHKA, CHPF2, CHRM1, CHRNA4, CHST13, CLCN3, CLCN6, CLIC6, CLIP2, CLK4, CLPTM1L, CNKSR3, CNTLN, CNTN6, CNTNAP1, COL20A1, COL5A3, COL6A1, COLEC12, COQ8B, COX19, CPAP, CPED1, CPNE6, CPNE8, CPT1C, CR2, CROCC, CSMD2, CSNK1A1, CSTF1, CTBP2, CTDSP1, CTIF, CTNNA3, CUL7, CXXC1, CYBA, DAG1, DAPK1, DAPK2, DCHS2, DCLK3, DCLRE1B, DCX, DDO, DDR1, DDX56, DEPDC1B, DGKI, DGKZ, DHX32, DIMT1, DLX5, DMRT1, DMXL2, DNAH11, DNAH2, DNAH6, DNAI7, DNAJC2, DNALI1, DOP1B, DSC3, DSCAML1, DSEL, DST, DUSP2, DYNC2H1, E2F5, E2F7, ECPAS, EDARADD, EIF4G3, ELAPOR1, ELOA, EMILIN1, EML6, EMSY, ENDOD1, ENGASE, EP300, EPB41L4A, EPHA3, EPHA5, EPHB6, EPN1, ERBB3, ERC1, ERICH3, ERICH6B, ERVFRD-1, ESD, ETS2, EVPLL, EXPH5, F7, FAM178B, FAM186A, FARSB, FAT1, FAT4, FBRSL1, FBXL13, FBXO11, FCGBP, FDPS, FGFBP1, FGFR2, FHOD3, FLG, FMN1, FMNL1, FMO1, FMO4, FN1, FNIP2, FNTA, FOXD4, FOXI1, FPR1, FRAS1, FRG1, FRG2B, FSIP2, FUBP3, FZD1, GAB4, GABBR1, GALNT2, GANC, GAS2, GBGT1, GCN1, GDNF, GDPD2, GEMIN5, GGA1, GGT1, GIN1, GIPC1, GNAI1, GOLGA6L1, GOSR1, GOT1L1, GPC2, GPR150, GPSM1, GRID1, GRIK3, GRIK4, GRIN2A, GRIN2D, GRK6, GRM8, GTF3C1, GTF3C4, GZMH, H2BC17, H2BC18, HBB, HCLS1, HERC2, HIC1, HIPK1, HLA-B, HLA-C, HLA-DQA2, HLA-DQB1, HLA-DRB1, HMGXB4, HR, HSF4, HSP90AB1, HSPA2, HSPG2, HTR1F, IARS2, IFIT1B, IFNA4, IGFN1, IGSF9B, IKBKB, IMPA1, INO80B, INPP5B, INPP5K, INPPL1, INSR, INTS12, INTS2, INTS5, INTS7, IPO4, IQSEC3, IRS1, IRX6, ITGA6, ITGAD, ITGBL1, ITPR2, JADE1, JAKMIP1, JSRP1, KANSL1L, KATNA1, KCNA5, KCNAB1, KCNB1, KCNC3, KCNJ12, KCNK13, KCNQ2, KEL, KHSRP, KIAA0586, KIF12, KIF14, KIF26B, KIF2A, KIR3DL1, KLHDC7A, KLK8, KLRC3, KMT2B, KMT2C, KMT2D, KRABD4, KRAS, KRT20, KRT6A, KRT8, KRTAP1-3, KRTAP1-5, KRTAP10-4, KRTAP10-6, KRTAP4-11, KRTAP4-7, KRTAP9-9, KYAT3, L1CAM, LAMA1, LAMA2, LAMB1, LCA5, LCORL, LDB1, LGR4, LHFPL1, LIN28B, LIN54, LMBRD2, LPIN3, LPO, LPP, LRATD1, LRCH2, LRFN5, LRIG1, LRRC15, LRRC27, LRRC37A3, LRRC37B, LRRC47, LRRC4C, LRRC56, LY6D, LY6G6F, LYST, M6PR, MAFG, MAGEC1, MAN1C1, MAP10, MAP1S, MAP2K3, MAP3K19, MAP3K2, MAPK11, MAPK4, MAPK6, MAS1, MAST3, MC1R, MDC1, MDFIC, MED13, MEF2A, MEI4, MEP1A, MFRP, MFSD2B, MGAT5, MIGA2, MIS18BP1, MISO1, MKRN3, MKS1, MLXIPL, MMP17, MMS19, MON2, MPHOSPH9, MPPED2, MRPL10, MRPL43, MRPS10, MSANTD1, MSH6, MTHFD2L, MTMR4, MTR, MTTP, MUC12, MUC15, MUC16, MUC17, MUC4, MUC6, MYO18A, MYO1A, MYOZ1, NAB2, NACAD, NANS, NAT16, NBEAL1, NBEAL2, NBPF3, NCAPH2, NCBP1, NCOR1, NDUFAF3, NEB, NECTIN3, NEFH, NFAT5, NFIB, NFKBIZ, NIPBL, NKIRAS2, NKRF, NKX1-2, NKX2-2, NLGN1, NLRP4, NLRP5, NMNAT1, NOC3L, NOL11, NOTCH3, NOX1, NOX5, NPAT, NPIPA5, NPLOC4, NRF1, NRP1, NRXN3, NSUN2, NUCB2, NUP205, NUP214, NUTM2D, OBSCN, ODAD1, OR10G9, OR13F1, OR2B2, OR2L8, OR2T2, OR2T33, OR51E1, OR7C2, OR8B2, OR9G1, OSBPL7, OTUD5, OXA1L, PANX1, PAPOLG, PARP4, PARP6, PAX5, PCDH8, PCDHB1, PCDHB4, PCDHB7, PCNX1, PCNX2, PDCD1LG2, PDF, PDIA3, PDXDC1, PHLDB3, PHYKPL, PIEZO2, PIGO, PIGQ, PIK3R5, PITRM1, PKD1, PLCL2, PLEC, PLEKHA7, PLEKHG4B, PLIN4, PLP1, PLXNA1, PLXNA4, POLE, POLN, POLR2A, POLR3B, POMT1, POTEJ, PPM1H, PPP1R10, PPP1R14A, PPP1R3F, PPRC1, PRAMEF1, PRAMEF2, PRRC2C, PRSS1, PRSS3, PRSS36, PSG8, PSMA5, PSME3, PTBP1, PTGFR, PTH2R, PTPA, PTPN21, PTPRN2, PTPRS, PTTG1, R3HDM4, RAB11FIP4, RAB33B, RAB42, RAG2, RARS1, RASA2, RASAL3, RB1, RBSN, RCBTB2, RFPL3, RFPL4A, RFXAP, RGS22, RHAG, RIMKLA, RIMS2, RMC1, RNF139, RNF168, RNPC3, RP1L1, RPA2, RPH3AL, RPL13, RPS6KA1, RRP9, RSF1, RYR1, SACK1H, SAP30L, SATL1, SCAI, SCP2, SCRIB, SDK1, SDK2, SELE, SELENOO, SEMA6C, SENP6, SERPINA1, SERPINI1, SH2D4A, SH3BP1, SH3YL1, SHC1, SHISA9, SHROOM1, SIM2, SIN3B, SIRPA, SIRPB1, SKIDA1, SLC12A9, SLC16A4, SLC16A6, SLC25A45, SLC25A5, SLC25A52, SLC27A5, SLC38A1, SLC39A4, SLC5A10, SLC6A3, SLC71A1, SLC75A1, SLC8A2, SLFN13, SLITRK4, SLITRK5, SMARCAL1, SMARCE1, SNTB2, SNTG2, SOCS7, SPAST, SPATA2L, SPATA31A6, SPRR2E, SPTB, SPTBN5, SSH1, ST18, STAG2, STAT5B, STEAP3, STK38, SUCO, SUPT5H, SUSD2, SYMPK, SYNCRIP, SYNPO, SYT15, SYTL3, TANC1, TARBP2, TAS1R3, TAS2R19, TAS2R30, TAS2R31, TAS2R46, TBC1D28, TBC1D8, TBCD, TCEA1, TCHH, TCOF1, TCP11L2, TDRD9, TDRP, TECTB, TESMIN, TEX15, TFR2, TGFB1I1, TGM4, TICRR, TIMM17B, TJP2, TLE2, TMBIM1, TMEM145, TMEM179, TMEM200C, TMEM245, TMEM94, TNFAIP1, TNRC6A, TOMM40, TOX3, TPGS1, TPM4, TPSAB1, TPSB2, TPSD1, TRH, TRIM26, TRIM58, TRIML2, TRIOBP, TRMT10B, TRMT1L, TRPC1, TRPM1, TRPS1, TSHZ1, TTBK1, TTC28, TTLL6, TTYH2, TUBGCP6, TULP2, UBE3A, USP24, USP3, USP32, UST, VANGL2, VARS1, VPS8, VSIG8, VWA5B2, VWA7, VWDE, WDFY3, WDR1, WDR55, WDR91, XRN1, XRN2, YPEL3, YPEL4, ZBTB21, ZC3H8, ZDHHC12, ZFC3H1, ZFHX4, ZFP1, ZGPAT, ZIM2, ZIM3, ZMYM5, ZNF100, ZNF141, ZNF157, ZNF318, ZNF326, ZNF34, ZNF341, ZNF414, ZNF488, ZNF534, ZNF554, ZNF577, ZNF628, ZNF646, ZNF726, ZNF777, ZNF786, ZNF804A, ZNF827, ZSCAN10, ZSCAN9, ZUP1
Column: 41467_2019_14224_MOESM10_ESM.xlsx-Genes_with_nsSNVs-AASDH
Caption: insertions/deletions (InDels), synonymous and nonsynonymous single-nucleotide-variants (SNVs) between the two cell lines (Supplementary Data **6**)  Supplementary Data 6

Genes (485): ABCD1, ABR, ACACB, ACBD3, ACBD4, ACLY, ACP2, ACSL5, ACTN4, ADAMTS13, ADSS1, AGAP6, AHI1, AHNAK, AHNAK2, AIMP1, AKAP9, AMN1, ANKLE2, ANKRD18A, ANKRD24, ANKRD27, ANKRD33B, ANKRD36, ANO8, ANXA11, AOC3, AP5B1, APC2, AQP7, ARAP2, ARFGEF2, ARHGAP23, ARHGAP24, ARHGAP27, ARHGEF19, ARID4A, ASB7, ASB9, ATF6, ATG2B, ATP2A2, ATP2A3, ATR, BAZ1B, BBC3, BBS12, BCL9L, BDP1, BIRC6, BLTP1, BOD1L1, BPTF, BRCA2, BRD4, BRWD3, C19orf44, C6orf163, CACNA1D, CACUL1, CAD, CAMSAP1, CAMTA1, CASP8, CBX6, CCAR1, CCDC85C, CCNE2, CD2BP2, CD47, CDC14A, CDS1, CENPC, CEP135, CEP170, CEP44, CHD4, CHD7, CHKA, CHPF2, CLCN3, CLCN6, CLIP2, CLK4, CLPTM1L, CNKSR3, CNTLN, CNTNAP1, COL6A1, COX19, CPAP, CPNE8, CPT1C, CR2, CROCC, CSNK1A1, CSTF1, CTBP2, CTDSP1, CTIF, CUL7, CXXC1, CYBA, DAG1, DAPK1, DAPK2, DCLRE1B, DDR1, DDX56, DEPDC1B, DGKZ, DHX32, DIMT1, DMXL2, DNAH6, DNAJC2, DSC3, DST, DUSP2, DYNC2H1, E2F5, E2F7, EIF4G3, EML6, ENDOD1, ENGASE, EP300, EPB41L4A, EPHB6, EPN1, ERBB3, ERC1, ESD, ETS2, EXPH5, FARSB, FAT1, FAT4, FBRSL1, FBXO11, FCGBP, FDPS, FGFBP1, FGFR2, FHOD3, FMN1, FMNL1, FMO4, FN1, FNIP2, FNTA, FOXD4, FRAS1, FRG1, FSIP2, FUBP3, FZD1, GABBR1, GALNT2, GANC, GEMIN5, GGA1, GGT1, GIN1, GIPC1, GNAI1, GOSR1, GPC2, GPSM1, GRID1, GRIK4, GRIN2D, GRK6, GTF3C1, GTF3C4, H2BC18, HERC2, HIPK1, HLA-B, HLA-C, HLA-DRB1, HMGXB4, HR, HSF4, HSP90AB1, HSPG2, IARS2, IGSF9B, IKBKB, IMPA1, INPP5B, INPP5K, INPPL1, INSR, INTS12, INTS2, INTS5, INTS7, IRS1, ITGA6, ITPR2, JADE1, KANSL1L, KATNA1, KCNB1, KCNC3, KCNJ12, KCNK13, KCNQ2, KHSRP, KIAA0586, KIF12, KIF14, KIF26B, KIF2A, KLK8, KMT2B, KMT2C, KMT2D, KRABD4, KRAS, KRT8, L1CAM, LAMA2, LAMB1, LCA5, LCORL, LDB1, LGR4, LIN54, LMBRD2, LPIN3, LPP, LRIG1, LRRC27, LRRC37A3, LRRC37B, LRRC47, LRRC56, LYST, M6PR, MAFG, MAN1C1, MAP1S, MAP2K3, MAP3K2, MAPK11, MAPK4, MAPK6, MAST3, MC1R, MDC1, MDFIC, MED13, MEF2A, MFSD2B, MGAT5, MIS18BP1, MISO1, MKRN3, MKS1, MLXIPL, MMP17, MMS19, MON2, MPHOSPH9, MRPL10, MRPL43, MRPS10, MSANTD1, MSH6, MTHFD2L, MTMR4, MTR, MUC12, MUC16, MYO18A, NAB2, NANS, NAT16, NBEAL1, NBEAL2, NBPF3, NCAPH2, NCBP1, NCOR1, NDUFAF3, NEB, NFAT5, NFIB, NFKBIZ, NIPBL, NKIRAS2, NKRF, NKX1-2, NMNAT1, NOC3L, NOL11, NOTCH3, NOX5, NPAT, NPIPA5, NPLOC4, NRF1, NRP1, NSUN2, NUCB2, NUP205, NUP214, NUTM2D, OBSCN, ODAD1, OTUD5, OXA1L, PANX1, PAPOLG, PARP4, PARP6, PDIA3, PDXDC1, PHLDB3, PHYKPL, PIGO, PIGQ, PITRM1, PKD1, PLCL2, PLEC, PLEKHA7, PLIN4, PLXNA1, POLE, POLN, POLR2A, POLR3B, POMT1, PPM1H, PPP1R10, PPRC1, PRRC2C, PRSS3, PSMA5, PSME3, PTBP1, PTPRN2, PTPRS, PTTG1, R3HDM4, RAB11FIP4, RAB33B, RARS1, RASA2, RB1, RFXAP, RIMKLA, RIMS2, RNF139, RNF168, RNPC3, RPA2, RPH3AL, RPL13, RPS6KA1, RRP9, RSF1, RYR1, SACK1H, SAP30L, SCAI, SCP2, SCRIB, SEMA6C, SENP6, SERPINA1, SERPINI1, SH2D4A, SH3BP1, SH3YL1, SHC1, SHISA9, SHROOM1, SIM2, SIN3B, SIRPA, SLC12A9, SLC16A6, SLC25A45, SLC25A5, SLC27A5, SLC38A1, SLC39A4, SLC75A1, SLC8A2, SMARCAL1, SMARCE1, SNTB2, SOCS7, SPAST, SPATA2L, SPTB, SPTBN5, SSH1, STAG2, STAT5B, STEAP3, STK38, SUCO, SUPT5H, SUSD2, SYMPK, SYNCRIP, SYNPO, SYT15, SYTL3, TANC1, TARBP2, TBC1D8, TBCD, TCEA1, TCOF1, TCP11L2, TFR2, TGFB1I1, TICRR, TIMM17B, TJP2, TLE2, TMBIM1, TMEM145, TMEM245, TNFAIP1, TNRC6A, TOMM40, TPGS1, TPM4, TRIM26, TRIML2, TRIOBP, TRMT10B, TRMT1L, TRPC1, TSHZ1, TTLL6, TTYH2, TUBGCP6, UBE3A, USP24, USP3, USP32, UST, VANGL2, VARS1, VPS8, VWA5B2, VWA7, VWDE, WDFY3, WDR1, WDR55, WDR91, XRN1, XRN2, YPEL3, ZBTB21, ZC3H8, ZDHHC12, ZFC3H1, ZFHX4, ZFP1, ZGPAT, ZMYM5, ZNF100, ZNF318, ZNF326, ZNF34, ZNF341, ZNF414, ZNF488, ZNF554, ZNF628, ZNF646, ZNF777, ZNF786, ZNF827, ZSCAN9
Column: 41467_2019_14224_MOESM10_ESM.xlsx-Genes_nsSNVs_Expressed-AASDH
Caption: insertions/deletions (InDels), synonymous and nonsynonymous single-nucleotide-variants (SNVs) between the two cell lines (Supplementary Data **6**)  Supplementary Data 6

Paper: PMC6981206 (part 4 of 6)
